Paper: PMC12511553
Source: Rummagene, which extracts columns of genes from supplementary tables. Genes are given as human symbols even where the study used another organism, and not in the table's order.

Column: 41598_2025_19314_MOESM1_ESM.pdf-2-Gene_symbol
Genes (42): HIF1A NGLY1 INPP5K PNPLA8 HMOX1 OCRL JAK2 HBB TMEM70 HMGCL PIGA SLC2A1 SLC7A7 TRMU CYP27A1 ATAD3A SLC25A19 IRAK1 SPP1 TRMT5 NDUFAF2 STAT4 ISCU MYC COX15 SLC25A13 GATA2 DAG1 CLPB TIMM50 PLA2G6 GFM2 TK2 PHKG2 POMT2 LDHA NUBPL ACAT2 POLG MRPL3 ALDH6A1 LETM1

Column: 41598_2025_19314_MOESM1_ESM.pdf-3-CFH
Genes (45): POMGNT1 RHAG NDUFA10 ECHS1 MRPL12 CPT2 UQCRC2 OGDH HIBCH STAT2 HS6ST2 LIAS SCO1 RARS2 WARS2 XK ADAMTS13 NDUFB10 ACADM PUS1 HMGCS2 PYGL FBXL4 RPS14 COL4A1 MRPS2 HTRA2 PFKFB2 UPB1 SLC5A12 PER2 CHEK2 CD46 MRPS34 LIPT1 LYRM4 LPIN1 NDUFB3 TET2 NDUFS1 TCIRG1 MPV17 PDSS1 LYST SDHA

Column: 41598_2025_19314_MOESM1_ESM.pdf-4-PDHA1
Genes (24): HPDL UQCRQ VPS13A SOD1 SLC25A10 TSFM NARS2 LRPPRC PPCS FARS2 PDSS2 NDUFB8 COQ4 NDUFAF3 LDHB GFM1 PLEC TXN2 KIF23 CALR PNKD FLI1 SYNJ1 DARS2

Column: 41598_2025_19314_MOESM1_ESM.pdf-5-Gene_symbol
Genes (41): TMEM70 NDUFA2 NGLY1 PFKFB2 ATAD3A SDHA TK2 HTRA2 EARS2 MIPEP MRPS16 HMGCL UPB1 NDUFAF2 HS6ST2 WARS2 LETM1 ATPAF2 PUS1 GFM2 ECHS1 LIPT1 PDSS1 NDUFS1 COX15 PNPT1 NDUFA10 TIMM50 UQCRC2 DLD LDHA FBXL4 ADAMTS13 SCO1 POLG ISCU PER2 HIF1A SLC5A12 RARS2 AARS2

Column: 41598_2025_19314_MOESM1_ESM.pdf-6-STAT2
Genes (43): COX10 GAA MECR PYGL NDUFB3 MDH2 ALDH6A1 LYRM7 SLC2A1 PNPLA8 MRPS14 NDUFB11 SLC39A8 OGDH NUBPL HMOX1 ACAT2 MRPL12 GOT2 MPV17 IRAK1 MRPL3 LYRM4 SLC25A13 TRMU NDUFA8 PIGA MRPS2 SLC25A19 CLPB MRPS34 STAT4 NFS1 PHKG2 LIAS NDUFB10 DNAJC19 OCRL CYP27A1 TRMT5 HSD17B10 SLC7A7 HIBCH

Column: 41598_2025_19314_MOESM1_ESM.pdf-7-LPIN1
Genes (28): CPT2 POMGNT1 LYST POMT1 HBB TCIRG1 HMGCS2 SPP1 XK POMT2 MYC CFH AKR1D1 GATA2 CHEK2 PLA2G6 SLC19A1 TET2 ACADM RPS14 FKTN CD46 DAG1 B3GALNT2 RHAG JAK2 INPP5K COL4A1

Column: 41598_2025_19314_MOESM1_ESM.pdf-8-Gene_Symbol
Genes (42): GYS1 SCN5A ZIC3 NPPA ACTC1 RYR2 TERT KCNQ1 PRKAG2 DSP RTEL1 B3GAT3 LMNA MYBPC3 NKX2-5 DNAH1 TRMU GATA4 TNNT2 ACE NOTCH1 GJA1 TRPM4 TTR GATA6 IL6 JAG1 TBX20 PTPN11 HAND2 DES TTN MYH6 BRAF TBX1 MYL2 TBX5 HAND1 MYH7 TNNI3 NPPB PARN

Column: 41598_2025_19314_MOESM1_ESM.pdf-9-DMD
Genes (44): TP53 CHD7 FBN1 TGFB1 BMPR2 GAA ABCC8 RAF1 NBAS MAP2K1 GATA5 FLNA HRAS HCN4 INS CACNA1C HFE TPM1 SOS1 KCNH2 PLN KRAS GLA GDF1 TAFAZZIN APOB REN NKX2-6 NR2F2 ABL1 LDB3 CRP NF1 LAMP2 ELN EDN1 SMAD2 PKP2 FANCM GJA5 ADRB1 TAB2 ANKRD1 TNF

Column: 41598_2025_19314_MOESM1_ESM.pdf-10-ZFPM2
Genes (43): CFTR APOE ANK2 KCNJ5 EMD RIT1 CBS SMAD3 POLG RBM20 ABCC9 LZTR1 DTNA AGTR1 DSG2 MAP2K2 ALB FLNC APOA1 IL10 F2 CITED2 KCNJ2 NODAL KCNJ8 PITX2 MYL3 SCARB2 EYA4 ACTB NR5A1 NRAS NOS3 ACTN2 BAG3 CSRP3 WDPCP AGT NEXN WT1 AFF4 IFNG KCNA5

Column: 41598_2025_19314_MOESM1_ESM.pdf-11-RYR1
Genes (43): FOXC1 COL1A1 KCNE2 VCL CASQ2 ISL1 JUP TMEM43 ESR1 CAV3 LDLR SHOC2 FABP3 MAPK1 CREBBP ENG NOTCH2 SMAD6 MYH11 TNNI3K DNAH8 LPL SCN1B TNNC1 SMAD4 EP300 CAV1 SDHA KMT2D MYPN CBL TSFM KCNE1 THBD VWF NPHP4 LEP ACTA2 JPH2 SARS2 BMP2 CPT2 SLC25A4

Column: 41598_2025_19314_MOESM1_ESM.pdf-12-TERC
Genes (45): FOXH1 WDR19 MTHFR COL4A5 PKD1 CACNB2 ABCA1 MED12 CRYAB IGF1 PTEN PON1 PRDM16 SALL4 MIB1 CEP290 IL1B CRELD1 PTH1R PRKD1 PIGL CD36 AKAP9 TCAP ADRB2 CDKN2A AARS2 PDGFRA FGFR1 PSEN1 RET FOXF1 TGFBR2 LARS1 KCND3 STAT3 FMR1 NR3C2 TWNK ATM PPP1CB PPARG TRDN CTNNB1 DSC2

Column: 41598_2025_19314_MOESM1_ESM.pdf-13-MIR214
Genes (44): ACAD9 ABCG5 SLC37A4 SOD1 CORIN HAMP SCO2 FKRP SCN10A PHOX2B ACVR2B ACADVL ERCC6 FOXL2 KDR GJC1 TF FLT4 CFC1 TBX4 NOD2 SLC22A5 EHMT1 F5 SOS2 EPO RERE TGFB2 FGF8 MYOT SDHB MMUT MED13L GBE1 TGFB3 ACTA1 ACVR1 TSC2 POF1B MYL4 MRAS ADIPOQ PMM2 BRCA2

Column: 41598_2025_19314_MOESM1_ESM.pdf-14-CLCN5
Genes (44): FXN POLG2 CTF1 TGFBR1 COL4A4 ABCG8 ACTG1 PSEN2 LARS2 CP PCSK9 CFH TSC1 KANSL1 GPT BCS1L TMEM70 HLA-DRB1 AGL MYOZ2 ADM HADHB DNAH9 EVC SERPINE1 CDK13 CLIC2 FANCA LAMA2 MPV17 CTNNA3 SURF1 CST3 SGCD SDHD PDHA1 MKKS SYNE1 FHL1 HADHA PIK3CA ASXL3 STAG3 TFAP2B

Column: 41598_2025_19314_MOESM1_ESM.pdf-15-SLC17A5
Genes (42): SLC25A20 VEGFA ACVRL1 MKS1 TLL1 SMAD9 TKT NPHS2 NAGLU NPHP3 CYP19A1 ACADM FANCC INSR G6PD NOBOX ITGB3 APOC3 BRCA1 TP63 PLXND1 COL1A2 AGK MMP2 PYGM IRX4 SERPINC1 G6PC1 CYP17A1 TK2 LEFTY2 FKTN FOXP1 MEFV KCNJ11 RPL5 MTR BMP6 AKT1 HSPD1 PPA2 CALM3

Column: 41598_2025_19314_MOESM1_ESM.pdf-16-CCL2
Genes (42): CDH2 CHRM2 SLC25A13 COX10 INPP5E PKHD1 LOX JAK2 BDNF COL3A1 NDUFS4 WFS1 AMPD1 GPD1L SLC8A1 TNFRSF1A MMP3 AVPR2 DNAJC21 COQ2 ALMS1 CXCL8 SLC25A3 PTCH1 ATRX LPA SMARCA4 COL2A1 DLD XDH CYCS ABCA3 PKD2 MMP9 CRIPTO MCTP2 NPPC MME CETP TLR4 BMP15 HBB

Column: 41598_2025_19314_MOESM1_ESM.pdf-17-MB
Genes (42): NR3C1 GLB1 KCNE3 CACNA1D RRAS2 SERPINA1 BMPR1A IL18 TNFSF11 F3 NOS2 B4GALT7 MT-CYB HJV SCN3B IDH2 EGFR C3 ICAM1 PNPLA2 MYH9 AR COL4A3 PRF1 ATP2A2 SYNE2 ALDH2 XRCC2 FHL2 SOX9 GBA1 KNG1 SELENON SCN4B B2M CALM1 LAMA4 ADAMTS13 DYSF ACE2 DNAJC19 GFM1

Column: 41598_2025_19314_MOESM1_ESM.pdf-18-ENPP1
Genes (39): CYP11B2 PPARA CD40LG GNAS COMT CACNA2D1 MFN2 HMGCR CXCR4 CALM2 NPY POMC NPHS1 CPT1A BSCL2 DGUOK TINF2 LEPR TH ABCC6 BMP7 HADH POLR1C BMP4 SLC2A2 FANCG IL2RA F9 ABCB1 EDNRA YARS2 TET2 NPHP1 TMEM67 FAS FOXP3 SHH GUSB FAH

Column: 41598_2025_19314_MOESM1_ESM.pdf-19-DKC1
Genes (44): FOS CTC1 COX15 KIT SFTPB PRKAR1A CASR GATA1 DYNC2H1 FOXRED1 NEBL PLOD1 TFAM PC AGTR2 VCAM1 SUCLG1 SGCA CTLA4 HBA1 MPL MYOM1 FANCD2 MT-ND1 OPA1 FGA VKORC1 TBX3 NPC1 GCK F7 ERCC6L2 MYLK2 BMPR1B FBN2 HLA-B INVS PDHX SCO1 FGF23 IL2 LGALS3 FHOD3 SRP72

Column: 41598_2025_19314_MOESM1_ESM.pdf-20-SGCB
Genes (41): IFT74 NDUFAF2 SCN2B EPAS1 DNM1L SPRED1 ALPK3 SLC19A2 ATP7B FASLG CERS1 PIK3C2A SLC4A1 CUBN MEF2C FSHR ZEB2 NDUFV1 LHCGR PIK3CG HMOX1 PGK1 FCN3 COX6B1 MTO1 CYP2D6 RINT1 RBP4 PRKG1 MRPS22 MECP2 LIPC THPO GALT IGHMBP2 MLYCD CEP85L ELANE FN1 AQP2 IDUA

Column: 41598_2025_19314_MOESM1_ESM.pdf-21-PLD1
Genes (40): TMPO SEMA3A MPO IGF1R MYLK PHKG2 IGF2 LRPPRC PEX6 NSD1 PLAT TRIM32 NDUFS1 RPGRIP1L SELP HNF1B FANCL MT-CO1 HEG1 RRM2B CYP3A4 GATM AIFM1 PPARGC1A NOS1AP RAD51C MEF2A AVP NAA15 SCNN1A BCL2 SNTA1 GATA2 FGFR2 CYP11A1 LAMB2 POMT1 NDUFS7 TNFRSF11B NDUFAF5

Column: 41598_2025_19314_MOESM1_ESM.pdf-22-RPS19
Genes (43): NUBPL COX5A SELE GSN HP VPS13B NDUFS2 LCN2 ALPL PDE3A HSD17B4 PEX1 KCNE5 SLC2A1 NTRK1 EVC2 MMP1 HIF1A ADA RPL3L CEP19 PGM1 BBS1 CHEK2 EPCAM MYRF DBH GDF9 INF2 BBS2 UMOD STAT1 BLM ASAH1 AGXT CLCNKB MTTP LIPA GPC3 SCN4A RASA1 SOX10 ERBB2

Column: 41598_2025_19314_MOESM1_ESM.pdf-23-G6PC3
Genes (42): GNPTAB COL5A1 CASP3 PDLIM3 SMPD1 MYC EGF TIMP1 ILK SFTPC SPP1 SDHAF1 MAOA AGPAT2 TRAF7 UCP2 MGP COL4A1 MTHFD1 ADRA2C NDUFS6 PMS2 SDHC IRS1 GRK2 CKM PHKA2 DHFR KAT6B PRKACA SLC12A3 FANCI GFAP AFP CTNS LCAT GYG1 IL1A FGFR3 IDS CD34 HBA2

Column: 41598_2025_19314_MOESM1_ESM.pdf-24-ARSB
Genes (42): ACADS NEU1 F8 TXNRD2 CALR MTOR HNF4A BRD4 PDGFRB GAPDH NR1H4 NDUFS8 NDUFA1 LRP2 HSD11B2 ZMPSTE24 HGF IL1RN CAPN15 ABCB11 SETBP1 EIF2B2 KCNK3 BOLA3 APLN PRL CD40 SBDS ERCC4 NBN STAR GJB2 ATP5F1E GHRL DLAT NNT APOA5 CAVIN1 IL4 PFKM PTH NOTCH3

Column: 41598_2025_19314_MOESM1_ESM.pdf-25-MIR208A
Genes (39): LRP6 RASA2 NR0B1 ERCC1 DNMT3A ABCB7 SLC4A3 GMPPB PEX7 PEX5 CD4 CCN2 ASPH COQ8B BBS7 DZIP1 RANGRF PYGL ELAC2 COL11A2 MT-ATP6 PRKCA SGCG SCYL1 MCM8 DOLK PON2 NDUFS3 NFKB1 CD8A VCP PCCB NKX2-1 BRIP1 PHKB HFM1 GRK5 FTL GATAD1

Column: 41598_2025_19314_MOESM1_ESM.pdf-26-CSF3
Genes (44): SLC12A1 FOXC2 DNMT3B APP TNXB RMND1 NDUFA11 MYCN NRG1 FANCF TMEM260 PGM3 CTSD GNRH1 MLH1 FUCA1 ECE1 BCHE CLPB PHKA1 TECRL CHST14 FGF2 SNCA KCNJ1 LIG4 TYMP EPHB4 EPG5 EDNRB ITGAM FIG4 RETN COL5A2 RRAS TCN2 OPA3 C14orf39 FIGLA IL17A ATPAF2 CALCA MSH6 EDN3

Column: 41598_2025_19314_MOESM1_ESM.pdf-27-C4A
Genes (42): BBS10 PEX26 SPEF2 SLC2A10 F13A1 RUNX1 MVK MECOM SOD2 FASTKD2 PCCA LDHA SEMA3E TRIM63 DHCR7 SMG9 TEK BGLAP DNMT1 MMACHC CXCL12 VPS33B TPM3 MT-ND5 SLC25A15 LTA PDE5A SPEG GLI3 MT-ND6 FLT1 KCND2 CPS1 NDUFAF6 HSPG2 NDUFB3 CKB NDUFAF1 PUS1 EIF2B5 GNAQ NDUFV2

Column: 41598_2025_19314_MOESM1_ESM.pdf-28-ATP7A
Genes (42): AARS1 SDCCAG8 SQSTM1 MYSM1 PLCE1 PAH SLX4 TLR2 MAPT TACO1 EFEMP2 GP1BB TFRC HLA-DQB1 BAX HDAC8 CAT IFT172 ANO5 MBL2 MT-CO3 PDSS2 FH NSD2 BSND COX14 WRN SDHAF2 HSPB1 PDP1 MSH2 TYR TFR2 GDNF CHGA PSAP LYST TEX15 FKBP6 SUCLA2 IL6ST TTC19

Column: 41598_2025_19314_MOESM1_ESM.pdf-29-FANCE
Genes (41): MTFMT MARS1 CYP2C9 COQ9 NDUFAF4 FLCN LTBP4 ATP5F1A KDM6A FANCB NDUFA2 SPTB BCOR NLRP3 TUG1 RPL11 CLDN16 PEX2 BMP10 HPS1 POMT2 MSH4 AMACR SRF IFNA1 MET SALL1 NIPBL CYP27A1 RPS24 HNF1A NDUFA10 SRC ADCY10 ABCB4 POPDC1 CC2D2A PALB2 BBS5 CAMK2D LARGE1

Column: 41598_2025_19314_MOESM1_ESM.pdf-31-KCNMA1
Genes (44): WAS GDF2 RUNX2 RBCK1 ALDOA DIAPH2 NONO MTRR HS6ST1 XIAP GNE GHR RYR3 PIEZO1 CHAT FLI1 ALG1 VIPAS39 FLNB ISCU POU5F1 FBXL4 PLEC MRPS7 GYS2 HEY2 FGF17 PTPN22 CPLANE1 CLN3 APLNR XPNPEP3 EIF2B4 DDC ITPR1 NDUFA12 ATP8B1 FTO ALDH18A1 CKMT2 B3GALT6 FGF10 NGF TPP1

Column: 41598_2025_19314_MOESM1_ESM.pdf-32-SCNN1B
Genes (42): PECAM1 ETFB RBM8A RPS7 HMGB1 MYD88 PDHB ACACA PGAM2 SGSH MT-CO2 HPRT1 IGFBP3 SLC6A3 CTSK CCND1 GSK3B VDR MFAP5 GDF15 EIF2AK3 BTK SLC25A26 NOP10 RAC1 CX3CR1 MRPL3 MAPK14 SLC9A1 BGN NEB UTS2 F10 IDH1 OXT POMGNT1 ANGPT1 NFU1 HACD1 NPR3 MDM2 CMA1

Column: 41598_2025_19314_MOESM1_ESM.pdf-33-PIGA
Genes (42): CLCNKA GNS RPS6KA3 LMOD2 ADCY5 CHRNE OBSCN KIF7 JUN SLC6A2 NARS2 NEK8 DARS2 MSH5 P2RY12 UQCRB DNAJB4 SKI NDUFB9 TNNT1 HDAC4 AHI1 AK2 AMN TAMM41 CSF2 PLCZ1 UQCRQ TPI1 MYH14 CASP9 SPATA16 CD46 NFE2L2 THBS1 TBX2 CYBB BBS4 ABCC2 TOR1AIP1 STXBP2 ACHE

Column: 41598_2025_19314_MOESM1_ESM.pdf-34-OBSL1
Genes (44): SCNN1G ERCC2 PDYN CHRNA1 UPF1 SLC5A2 FBLN5 ASXL1 PAX2 MEN1 MEIS2 GALC RHOA DCHS1 ANOS1 RAD51 HMGCL SLC39A8 HSD17B10 EPM2A VPS13A CACNA1S DIPK1A MT-ND4 PHGDH ZCCHC8 CCR5 ARSA LRRC10 CD14 PRKACG COL7A1 SLC6A4 ATP6V0A2 MTRFR MYOCD GCDH COX4I1 CATSPER1 TRIP4 CACNA1A PEX3 NHLRC1 SLMAP

Column: 41598_2025_19314_MOESM1_ESM.pdf-35-CYBA
Genes (41): TAF1 CASP8 PDGFB PEX11B SMAD1 APRT TGDS CXCL10 GCG SLC4A4 PEX12 SRY TP73 FARS2 PEX14 TJP2 EIF2AK4 CFB CHKB SMARCB1 ADAMTS2 SIRT1 TRPV4 HARS2 CD19 COG2 TRNT1 PPT1 PEX16 TUFM GLI1 PLA2G6 CHCHD10 RPS26 KARS1 POR PEX13 ETFA CLDN19 TACR3 PARP1

Column: 41598_2025_19314_MOESM1_ESM.pdf-36-PIK3CD
Genes (42): UCN NUP107 GPT2 PRKN MAPK8 PEX10 PROP1 SEC23B PLA2G7 SCARB1 CDH13 RECQL4 PHYH GP1BA PROKR2 TARDBP STRA6 COX4I2 CAPN3 PDCD1 MYH3 HLA-DQA1 GH1 MYLK3 OCRL EZH2 PDSS1 GRHPR TMEM216 NDUFB11 GGT1 POLGARF NDUFA8 FRAS1 RAPSN CLN5 HCCS SMN1 CYB5R3 PPCS MEIOB COX7A1

Column: 41598_2025_19314_MOESM1_ESM.pdf-37-NFATC4
Genes (40): PPP1R13L FGB CKMT1B MID1 MT-ND2 COX7B TJP1 CHD4 TREX1 HDAC9 STX11 SLC40A1 WDR35 CLCN7 CLU DCTN1 ERBB4 CLCN1 LDLRAP1 HOGA1 KMT2A UNC13D MTM1 HSPB7 MAT2A ALDH7A1 CYP7A1 MUC1 CS PCSK1 CLN6 SCN1A CDKN1A ARID1B TNFSF12 ANGPT2 TGIF1 PRG4 PRKACB IFIH1

Column: 41598_2025_19314_MOESM1_ESM.pdf-38-NPC2
Genes (43): APOA2 LTBP2 DNM2 GNA11 CDH23 BIN1 ADAR MFSD8 LTBP1 RRAD DNAH11 LPIN1 NOS1 MYBPC1 GTPBP3 ETV6 MUC16 KCNH1 RBM10 GSR STIM1 DPYD SLC26A4 HNRNPA1 PRTN3 NDE1 WDR11 KL SMC1A ROBO1 ELP1 ECHS1 PKLR CD55 GLRX5 CLPP AFG3L2 FKBP1B PDX1 CDK8 CISD2 KAT2B VPS33A

Column: 41598_2025_19314_MOESM1_ESM.pdf-39-TTC21B
Genes (44): MARS2 TNFRSF11A IL1R1 SYCE1 LPIN2 WRAP53 RAI1 FCGR2A SOX11 DOK7 CDIN1 RAG1 VIP ADRB3 TIMM8A HEXB IL15 ABCD1 MCM9 AURKC TNFRSF1B SRD5A2 BAZ1B GCNA COLQ FGF12 ESCO2 AGER ANXA5 NPR2 PTX3 KLF1 NDUFA13 MMAA ASS1 AHCY GLUD1 HBG2 TIMP2 IFT122 EYA1 GNRHR EEF1A2 DYRK1A

Column: 41598_2025_19314_MOESM1_ESM.pdf-40-CALR3
Genes (40): ENO3 ITGA2 AKR1D1 NCAM1 RPL15 IL17RD ALK XK OCLN EFTUD2 SACS SLC39A13 HSPA4 SOCS1 PEX19 LRRC56 RNASEH2C HGSNAT TPM2 NEFL KCNA1 GFER ZNF469 ALDOB MAGT1 NPR1 MCCC2 CCL5 COQ8A CAMK2G VEGFC SOHLH1 GLI2 IFT27 SREBF1 DPM3 NFATC1 SAMD9 PLEKHM2 CYP11B1

Column: 41598_2025_19314_MOESM1_ESM.pdf-41-HLA-A
Genes (40): CYP7B1 TTC8 VCAN USP9Y AXIN1 ATP6AP2 CD274 PGR KITLG TANGO2 SLC2A4 BBS12 COX6A2 SIRT6 POMK PIEZO2 CYP2C19 ALG12 DNAH5 ACTN4 DPP4 DAG1 HLA-G GRN MUSK HTR2A DTNBP1 DKK1 DNAJC5 CTSA RAB3GAP2 ANKS6 YY1 PRDM5 KIF1B NTRK2 CDKN2B RPL35A ARID1A AFF2

Column: 41598_2025_19314_MOESM1_ESM.pdf-42-FKBP14
Genes (41): UQCRC2 ACAT1 RNASEH2B PLG GTF2I RAB27A LIPE PREPL SLC46A1 AGO2 DRD2 QDPR KISS1R ACAD8 CFAP53 NFIX GDAP1 TCTN3 MMAB ATP6V1B1 MEGF8 FREM2 PF4 FLII POLR3B IL7R SAMHD1 FBXO32 YWHAE NAGA TCF4 TRPM6 ADAMTSL2 CHKA COL12A1 L1CAM AMH CCL3 SH2D1A SOX17 MT-ND3

Column: 41598_2025_19314_MOESM1_ESM.pdf-43-SLC7A7
Genes (41): CFAP418 SLC1A2 ESR2 LBR DAZ1 DAZL MRE11 ERCC8 CHRNG AP3B1 CSF1R LAMA3 AKT3 PTF1A RELN ADORA1 SKIC2 KCNIP2 SLC25A19 MIF OCA2 TCIRG1 GGCX DRC1 FMR1 ADSL TALDO1 MGME1 SLC5A1 SOD3 EXT2 WWOX SLC6A8 AKT2 HMGA2 CFAP44 SYP IKZF1 ENO2 IL2RB TRPS1

Column: 41598_2025_19314_MOESM1_ESM.pdf-44-SIGMAR1
Genes (43): JAK1 OLR1 DNAI1 F12 SLC2A9 PLP1 GSS SMARCA2 AGRN TG UQCRFS1 SLC25A12 PTK2 CDAN1 FCGR3B NHP2 NSMF PIK3R1 ADAMTS10 SLC29A3 ABHD5 RPA1 KIAA0586 TRAPPC11 PCDH15 NEK1 ATP1A3 ACOX1 CHRNB1 CD44 IKBKB SETX AMT ATP6V0A4 MYO6 COL4A2 SOX4 YAP1 LMBRD1 SUMF1 POSTN MEGF10 GFPT1

Column: 41598_2025_19314_MOESM1_ESM.pdf-45-ADAM17
Genes (41): CDK4 MPI RARB ERCC5 MSTN SLC16A1 SOX18 PPBP GPI PTHLH PROK2 XYLT1 BLOC1S3 MLXIPL TIMP3 CDH1 GATA3 CFAP58 PYCR1 POLR3A ATR WNT9B GNB5 CEP164 DOCK8 TMEM126B CLN8 EPOR CYP21A2 ZFHX3 CACNA1G PIGT SLC10A1 SKIC3 SCN9A PET100 SLC22A12 LMNB1 RPGR NT5C3A VIM

Column: 41598_2025_19314_MOESM1_ESM.pdf-46-STK4
Genes (40): CCK GPX3 GOT2 ATP1A1 TNC S100A1 FDFT1 SYCP2L MAPK3 ABCD4 CTSF MRPL44 BCKDHB ARL6 WNK1 ACTL9 CRH LIMK1 CUL3 SH2B1 DNAH2 NAA10 KIF23 LHX3 PNLDC1 SUFU SPAST COQ4 NAGS LAMA5 IL7 SCN2A PXDNL AKAP10 COL6A3 KRIT1 POMGNT2 TBC1D4 DICER1 COL6A2

Column: 41598_2025_19314_MOESM1_ESM.pdf-47-MT-ATP8
Genes (45): DACT1 CYC1 NPC1L1 MATR3 TNFAIP3 SLC1A3 HPS3 HEXA RPS10 LIAS PRPS1 TRPV1 ATP6V1E1 HSPA8 ACTN1 CD27 TTC7A COL18A1 ATAD3A MYH7B HBEGF GLIS2 VLDLR TRPC6 EBP PCNA CA2 CREB1 COX20 FGF16 ADK KCNH8 ALDH3A2 SAR1B CASP1 RPGRIP1 LZTFL1 HPS6 GJC2 IBA57 SLC34A1 CD79A D2HGDH CELA2A CYP3A5

Column: 41598_2025_19314_MOESM1_ESM.pdf-48-SDC1
Genes (40): BTD CDKN1B CEP120 NUP188 EIF2B3 MYO5B ARG1 SON B3GALNT2 CYP24A1 SMC3 HRC GK SYCP3 LIF KRT18 DYNC1H1 SLC26A8 GTF2IRD1 TMEM231 MITF PMFBP1 TAC1 WNT4 CSF2RA IL6R MYOM2 EDARADD S100B SHBG ANK3 UBR1 ITPA EDA FCGR3A IGF2R HESX1 IL33 PANK2 KLK3

Column: 41598_2025_19314_MOESM1_ESM.pdf-49-HPS4
Genes (42): EGLN1 PTGS1 CAP2 ADAMTSL4 STK11 TLR7 HCFC1 LMX1B AOC3 DPAGT1 IL5 AXDND1 CASZ1 RPL10 MYOD1 GCH1 DNA2 PAX6 ASPA GARS1 TFPI FKBP1A FOXE3 EDAR DCN CIITA CFAP69 MCOLN1 TBX18 PPIG PNP JAK3 HPS5 HLA-C PROC CD163 SMCHD1 INHA DPP6 SPTA1 FLAD1 RPS29

Column: 41598_2025_19314_MOESM1_ESM.pdf-50-PCK2
Genes (39): GLP1R TAC3 SLCO1B1 WASHC5 AQP1 ATP4A PIK3C2G PDE4D BLOC1S6 SEMA3C AGA CFHR5 ARX COL11A1 ATP13A3 SIL1 TOR1A ASL OXA1L ADCY6 PXDN MICU1 MCCC1 COA8 MIPEP SRA1 ACD MRPS16 PRKDC ITK NDUFS5 AOPEP PLIN1 MYO7A SOST DSE LRRC37A2 PINK1 PDE9A

Column: 41598_2025_19314_MOESM1_ESM.pdf-51-GAD1
Genes (43): RNASEH2A DCDC2 GNPAT OGDH IFNB1 COX8A ARVCF MBP CFI PDHA2 PRNP IL33R SPG11 PGBD3 HIRA B9D2 BNC1 ADNP GPHN SPRY4 COG7 DMPK GLUL KASH5 PQBP1 ITGB2 NTRK3 NISCH USH2A SLC19A1 APTX RAPGEF3 PGF NAF1 HYDIN ACR PNPLA6 WNT5A CEL TRIM21 TMPRSS6 KMT2C CELSR1

Column: 41598_2025_19314_MOESM1_ESM.pdf-52-SLC10A7
Genes (42): ARL13B TTPA PBX1 LYRM7 KCNJ3 SLC25A38 C1QBP SLC10A2 PDE4A MAF MYOZ1 CNTNAP2 GZMB CCR2 TCTN2 APC FADD PEPD CYP1B1 PAFAH1B1 SI IFNA2 NFKBIA IRX3 PAX5 FGG NT5E COG4 AEBP1 STX1A UBE3A KLF13 ACP5 PAPPA FOXP2 ALG8 ALG6 PNKP C9orf72 SPAG17 TLR3 PRICKLE1

Column: 41598_2025_19314_MOESM1_ESM.pdf-53-TLR5
Genes (44): SNRPN APOL1 COA6 NEK9 EPB42 MYL7 ORAI1 KCNJ6 PRDX1 CFAP70 SNAP25 TFB1M SERAC1 C1S ATP6V1A IGFBP7 PARK7 FUS CYP2E1 GRM1 TIMP4 RHAG RAD21 CRPPA PPP3CA KLHL3 VAC14 ITGA7 TTC29 STAT4 DUSP6 CFAP43 SLC3A1 C19orf12 GLE1 TGFA SUN2 EIF2B1 F11 PRDM6 VPS45 GNAI2 PACS1 CSF1

Column: 41598_2025_19314_MOESM1_ESM.pdf-54-LMOD3
Genes (40): ALG2 ATP12A DHDDS ADGRG1 SLC39A14 HSP90AA1 HCRT MDH2 PSMB8 CDKN3 HYAL1 NEDD4L TGFBR3 PROM1 DST ADORA2A AMHR2 GOSR2 RPS17 DPM1 RAG2 ERCC3 NDUFB10 SMARCE1 MAN2B1 CTSB GPBAR1 HNRNPA2B1 MYO5A MSX1 KIF5A TOP3A CFAP91 KCNA3 COG8 FOXO1 KLHL24 HOXA13 NOX4 DUT

Column: 41598_2025_19314_MOESM1_ESM.pdf-55-DCAF17
Genes (40): IGFBP1 IFT43 BCL7B MAPK10 DNAAF1 HIBCH FECH EXOSC3 DDX11 IL13 CTBP1 VARS2 TMEM126A FBXO43 SCN8A CCDC141 FLRT3 TUBB HPD RAC2 PKD1L1 WDR62 CCL4 GET1 MDM4 IL3 FGD1 ANTXR2 CCDC39 TBXA2R FBP1 PUF60 RAB23 POT1 DVL3 TDRD9 ABCG2 PCK1 NF2 H3-3B

Column: 41598_2025_19314_MOESM1_ESM.pdf-56-MIR30B
Genes (43): ACTL6A MMADHC UPF3B CHD3 PYY FTH1 ANO10 NCF1 GALK1 FAT4 TRMT5 IRAK1 HUWE1 MASP1 SLC26A2 AIMP1 ATP6AP1 HLCS QRICH2 P3H1 B3GLCT APOC2 PMP22 ATXN2 GC MANBA PCBD1 IL2RG SLC13A5 COQ7 LCK OPRM1 PKM KIF14 NR1H2 RXYLT1 GRIN2B SLC16A2 ANKRD26 REEP1 GNB3 CFAP251 KCNAB2

Column: 41598_2025_19314_MOESM1_ESM.pdf-57-FGF21
Genes (43): SPTAN1 TUBA1A TLR9 WNT10A AUH MAP3K20 NSUN2 ATIC STRC ASCL1 RNF212 CNNM2 CYP2B6 AK1 DYNC2LI1 RPL27 CCBE1 AGR2 YARS1 PGAP3 LMAN1 PIGV SEPSECS DISP1 AAAS HSPA1A FABP2 SOX3 RTTN APOH ACACB HSD3B7 IQCB1 ACTL7A FEZF1 SLC27A6 FREM1 RPL26 MAOB HNRNPH2 TWIST1 PSMC3 ITGB1

Column: 41598_2025_19314_MOESM1_ESM.pdf-58-MT-TG
Genes (41): NDUFA6 EXT1 ZNF462 HMBS GLDC DOCK6 NCOR1 CCND2 DHCR24 LTF SPECC1L BIRC5 TBL2 MAP3K5 CANT1 DPM2 A2ML1 GPC4 MAGEL2 IKBKG IFT80 ERF ZNF423 ALAD MC2R MALT1 USB1 KBTBD13 C5 APELA FA2H CD86 ALDH1A2 COL9A1 NFS1 BAG5 ARHGDIA IVD FABP4 HK1 NAMPT

Column: 41598_2025_19314_MOESM1_ESM.pdf-59-CR2
Genes (5): CXCR3 ATP13A2 PIK3CB TNFSF4 MRPL39

Column: 41598_2025_19314_MOESM1_ESM.pdf-62-Common_name
Genes (37): ESR2 AMY1A PDPK1 KCNMA1 FLT3 ABCB1 CYP19A1 MAOA EGFR KCNA3 HSD17B2 ALDH2 APP TERT ESR1 PTGS2 PTPRS ACHE PTPN1 XDH PDE4D SNCA BACE1 GRK6 NOX4 NOS2 ALOX5 TLR9 CTSL F3 TUBB1 MAOB AKR1B1 HSD17B1 CHRNA7 IGF1R ABCG2

Column: 41598_2025_19314_MOESM1_ESM.pdf-63-CDK6
Genes (20): ABCC1 CBR1 PIM1 SLC22A12 AHR ALOX12 CYP1B1 DHODH CFTR MMP12 CSNK2A1 TNKS TYR IGFBP3 STS GLO1 TOP1 AKR1C3 TNKS2 CD38

Column: 41598_2025_19314_MOESM1_ESM.pdf-64-PLAU
Genes (28): PPARG FEN1 PYGL PTGS1 ODC1 DAPK1 MPG PIK3R1 MMP13 NEK2 MMP3 IGFBP4 IGFBP6 CTSB NTRK2 IGFBP2 PLAT AVPR2 PIK3CG MPO PKN1 IGFBP5 IGFBP1 MET GPR35 PLK1 PTK2 MCL1
